Paper: PMC8225148
Gene lists read by software from the paper's tables and supplementary files (Rummagene). Names were converted to human gene symbols, whatever the organism studied; row order is not kept.

Column: cells-10-01301.nxml--Gene_Symbol
Caption: MPCs, we made a comparison between CHA-hNT5-MPCs and other MPCs. In total, 50 transcriptomes (**Table 2**)  Upregulated genes in high proliferative CHA-hNT5-MPCs compared with other MPCs, as analyzed using microarray; only genes that have fold change (CHA-hNT5-MPC/other MPCs) ≥2 are presented. Only differences that were statistically significant at p < 0.05 as determined by t-test are reported. Log2 fold change of genes that are exclusively expressed in CHA-hNT5-MPCs was presented relative to hBM-MPCsCHA-hNT8-MPCs-KAL1MYCT1LINC00312MYOCDGPR87ODZ2SULT1E1LMCD1MYH10PTGFRNEPPK1DCLK2KRT81LOC100506610B3GALT2INHBATLL1SULT1B1SZT2-AS1FLJ34690HEPHADAMTS16CTGFPPME1FAT3GADD45BANO4C5orf46GCNT4ITGB3SEL1L3KCNIP1DIAPH2ACSL4LOC389906MGAMMAMDC2GDF15TRAJ59ITGA4
Genes (34): ACSL4 ADAMTS16 ANO4 ANOS1 B3GALT2 C5orf46 CCN2 DCLK2 DIAPH2 EPPK1 FAT3 GADD45B GCNT4 GDF15 GPR87 HEPH INHBA ITGA4 ITGB3 KCNIP1 KRT81 LMCD1 MAMDC2 MGAM MYCT1 MYH10 MYOCD PPME1 PTGFRN SEL1L3 SULT1B1 SULT1E1 TENM2 TLL1
